Paper: PMC5902165 (part 1 of 2)
Source: Rummagene, which extracts columns of genes from supplementary tables. Genes are given as human symbols even where the study used another organism, and not in the table's order.

Column: elife-34114-fig2-data3.xlsx-Figure_2-source_data_3-ENSEMBL_gene_ID; elife-34114-fig2-data3.xlsx-Figure_2-source_data_3-Name
Caption: cellular responses to stress and membrane trafficking were also identified (Supplementary file 1-table S5, **Figure 2—source data 3**)  Reactome pathway analysis, using the Panther classification system for transcripts that were down- and/or upregulated upon clock disruption.Related to Supplementary file 1-table S5
Genes (240): TRMT13, PAFAH1B2, BAG4, TDRKH, TP53INP1, LSM10, MYL2, CASQ2, COL7A1, HSPA4L, ZNF721, RTF1, HIF1AN, STAM, VPS45, SUV39H1, AP1M1, KAT2B, SRPRA, PPP6C, CDK6, NUP214, ANK3, SORT1, AP4S1, LSM11, ANAPC15, SUDS3, AGO1, PPP2R1A, TERF2IP, AIFM2, MYL12A, MED14, MYL3, CLTB, VPS37C, AGO3, LSM3, ARCN1, RNMT, NUP93, MEN1, ZNF140, CAMK2A, HSPA2, HNRNPU, FNBP1, PAFAH1B1, ZNF615, POLR3G, AGO4, NRBP1, SPTBN1, CNOT6L, ZNF234, PRDX3, EGLN1, ZNF470, VEGFA, DCP2, ZNF138, ZNF253, ZNF714, ZNF23, TXN2, ATP1B4, ZNF468, UTP14A, ZNF610, RPP30, MAPKAP1, NEDD4L, POU2F1, GJA1, GTF2H1, ZNF28, BNIP3L, HNRNPA1, SUPT4H1, CACNA2D1, MTMR14, SARNP, FOLR1, TBC1D4, ZNF585B, DNAJC7, PRKAG2, ZNF180, ZNF41, HENMT1, ZNF320, MYBL1, VAMP4, ISY1, NUP155, BTG2, ZNF738, PRKAG3, MAP1LC3C, NR1D2, POU2F2, ZNF605, ZNF189, BLOC1S3, CDC16, ZNF611, PDPK1, SSR1, EEF1A1, VHL, WBP4, MYL9, RB1, ZNF197, COPS5, NSF, PPP6R3, PSMD5, PCBP4, COX16, CRNKL1, APOE, TPD52L1, NAPG, ZNF461, POLR3A, UBN1, SCN5A, ZNF583, TUBA8, KCND3, ZNF268, ZNF37A, GPKOW, VAMP8, TNNI1, NUAK1, ZNF664, RALGAPA2, TNFRSF10B, CDC23, CSNK2A2, NAPB, ZNF25, IGF2BP2, KAT2A, CHERP, ZNF671, TFDP1, CRADD, CACNG1, ZFP2, TNNC1, PSMA1, LAMTOR4, EPN2, ZNF540, MYH3, TPM3, ZNF480, ADAR, FANCC, SF3B3, UBE2D1, ZNF585A, ADRB2, ATG16L1, CNOT11, CAMK2G, ZNF692, HDAC1, PSMD11, SPTAN1, NUDT21, PLD6, PCF11, VPS36, AKT3, ZNF567, CDC73, NOP2, KCNE5, MYH2, CHMP3, GJD2, NXF1, TFAM, FZD4, RBBP4, HIKESHI, MED20, MYL11, APAF1, KIF1A, ZNF160, ZNF12, ZNF112, DICER1, ZNF431, CAV3, RAB5B, ZNF420, PACSIN3, ZNF600, SYNJ2, PPP2R2A, ZNF484, SYT1, DYNLL2, ZNF614, VAMP3, TNNC2, CALD1, MYLK, MIA3, TNRC6C, GSPT1, POLR2B, NR1D1, ZNF699, TNPO1, ZNF559, ARFGAP2, HIP1, ZNF616, RAD17, STX6, GBF1, YWHAQ, TEAD1, ERO1A, MAPKAPK2, SEC61A1, ZNF711, ZNF154, BRPF3, ZNF717, TEAD2, DCTN2

Column: elife-34114-supp1.docx-1-Name
Caption: hr across 24 hr from 10 healthy volunteers were analyzed by total RNA-seq (see **Supplementary file 1**)  Supplementary tables S1-S9
Genes (22): RAB5B, TBC1D13, HIP1, MEF2A, NAPG, CAMSAP2, VAMP3, STX6, VAMP8, PACSIN3, EXOC3L4, KIF13A, RAB11FIP4, EPN2, TBC1D16, GBF1, RAB35, VAMP4, SYT1, NSF, ARFGAP2, NAPB

Column: elife-34114-supp1.docx-2-Name
Caption: hr across 24 hr from 10 healthy volunteers were analyzed by total RNA-seq (see **Supplementary file 1**)  Supplementary tables S1-S9
Genes (38): SLC26A7, ABCB6, SLC22A17, SLC6A6, RAB11FIP1, RABGAP1, SLC24A2, RAB15, TBC1D12, ESYT2, ABCC5, SLC25A3, SLC30A6, ATP5MC2, SLC4A4, SLC47A2, SLC39A14, ATP1B4, SLC9A6, SLC28A3, SLC46A1, TBC1D19, SLC7A8, ATP7B, DYNLL2, SYT6, SLCO5A1, CACNA1E, SLC1A3, KCNB1, SLC9B2, SLC22A31, SEC61A1, KIF1A, SLC7A7, SLC25A44, SLC25A12, PCSK1

Column: elife-34114-supp1.docx-5-Name
Caption: hr across 24 hr from 10 healthy volunteers were analyzed by total RNA-seq (see **Supplementary file 1**)  Supplementary tables S1-S9
Genes (20): PER3, H2AX, NUDT6, TEF, PER1, KIF2C, FOXC1, ZFP36, TLR3, ALDH1A3, BHLHE40, NPR3, SERPINE1, CAMKK1, PDGFC, RMI1, CRY1, EFNA5, PER2, PLPPR4

Column: elife-34114-supp1.docx-6-Name
Caption: hr across 24 hr from 10 healthy volunteers were analyzed by total RNA-seq (see **Supplementary file 1**)  Supplementary tables S1-S9
Genes (77): PRG4, B3GAT2, GALNT15, PDLIM1, FHL3, PGM5, PRKAG3, MYOZ2, MSTN, PYGL, APAF1, PRKAG2, CSRP3, AGER, VEGFA, CD34, CALD1, MYL9, KCND3, SGCD, GALNT12, OAZ2, MPI, IMPG2, WEE1, COX6A2, UQCR11, FHL1, ATP1B1, GYS1, CAMK2A, SDHC, CLASP1, DAPK1, CSRP2, GFPT2, PIGG, CACNG1, LYSMD2, DPAGT1, XIRP1, NDUFA7, MYH2, C1GALT1, KAT2B, SAT1, EXTL3, DPH3, ART1, PBX2, B3GNT4, SCN1B, CACNA2D1, PVALB, ACOT12, RB1, PHKA1, VCAN, CDK6, NONO, MYLK, CAMK2G, FAM20B, TRIM63, SLC8A3, SRL, VHL, AKT3, PIGS, BCAN, SCN5A, GALNT7, MYOG, MYL12A, GPC1, NDUFS2, CKM

Column: elife-34114-supp1.docx-7-Name
Caption: hr across 24 hr from 10 healthy volunteers were analyzed by total RNA-seq (see **Supplementary file 1**)  Supplementary tables S1-S9
Genes (45): CCDC6, DBP, ANAPC15, MEF2A, BEX4, AIDA, EIF4EBP2, ADGRA2, MIMS2, MAPK6, BTG2, GPC1, CD46, MAPKAPK2, FURIN, CIART, ANTXR2, LUM, FHIP2A, PALM2AKAP2, AACS, ENTREP3, MAP3K11, GALNT7, HYCC2, BCAT1, POPDC1, MEX3C, MAGED2, ADAM10, BHLHE41, KIF13A, C1GALT1, ARCN1, NPC1, ARHGEF17, ADAR, FICD, GNAQ, ATP5MC2, CTDSPL, CLOCK, COL3A1, MDFIC, ARB2A

Column: elife-34114-supp1.docx-7-Name_1
Caption: hr across 24 hr from 10 healthy volunteers were analyzed by total RNA-seq (see **Supplementary file 1**)  Supplementary tables S1-S9
Genes (35): TFDP1, PER3, PPP2R3A, USP22, SLC30A6, RYBP, PCCB, UBA1, TNS1, PALM2AKAP2, PPIP5K2, SLC25A44, TEAD1, SSR1, UBE4B, TEF, VAMP3, ZNF468, TXN2, ZNF268, PRDX3, VCL, OSMR, VDAC1, NR3C1, SAMD8, THY1, PHLDB1, PAFAH1B2, NUDT21, UBE4A, WDR83OS, TNPO1, NRP1, ZNF664

Column: elife-34114-supp1.docx-7-Name_2
Caption: hr across 24 hr from 10 healthy volunteers were analyzed by total RNA-seq (see **Supplementary file 1**)  Supplementary tables S1-S9
Genes (10): PSEN2, PSKH1, EZR, PEG10, PODXL2, NIPA1, MMP15, CRY1, SGPL1, VAT1

Column: elife-34114-fig4-data3.xlsx-Figure_4-source_data_3-ENSEMBL_gene_ID; elife-34114-fig4-data3.xlsx-Figure_4-source_data_3-Name
Caption: comprising cell cycle and mitotic regulation (Figure 4—figure supplement 3, Supplementary file 1-tables S4-5, **Figure 4—source datas 3**)  GO term enrichment analysis, using the Panther classification system, for transcripts that were grouped into model 1.Related to Figure 4—figure supplements 1–3 and Supplementary file 1-table S4
Genes (47): TUBA1C, PLPPR4, AURKA, SLC6A15, PER3, KIFC1, NAMPT, ARAP3, CDK1, MCM2, E2F7, CRY1, NR1D2, PCBP3, CRY2, KLHDC7B, TEF, CAMKK1, INHBE, CDCA8, CDC7, PSPH, RBL1, PRC1, ASNS, NR1D1, HECW2, SLC7A11, PLK1, PER2, RASD1, MCM7, PPL, TOP2A, HIVEP1, PER1, KIF20A, SPAG5, KIF2C, TPX2, CHAF1A, CCNB1, TNFAIP6, MTHFD2, TRIB3, CDC20, SMOX

Column: elife-34114-fig5-data1.xlsx-Sheet1-ID
Caption: 190 transcripts that were identified as rhythmic in hSKM cells (Figure 4A, models 1–4, **Figure 5—source data 1**)  List of 190 genes, rhythmic in hSKMs.Transcripts representing non-protein coding sequences, pseudogenes or retired loci are colored in red, transcripts associated with cell cycle are colored in blue, transcripts related to cell differentiation, adhesion and proliferation are colored in green
Genes (172): CENPF, EXOSC8, TIAM1, ID3, EBP, HIVEP1, SERPINE1, BHLHE41, PIM1, CD14, SLC43A3, GPT2, BCAR3, FN3K, TNFAIP6, CENPE, IFIT1, HSPA1A, FGF18, TPX2, NUDT6, MCM5, DLGAP5, ADM2, MAST4, SLC38A5, PLD1, MOCOS, TUBA1C, PLAU, CARD10, IL20RB, PDGFC, ESM1, RMI1, RASD1, CDCA8, ARSI, GFPT2, SMOX, ASPM, PER1, ARHGAP32, ZFP36, EFNA5, TRIM47, STAMBPL1, TREX1, E2F1, PPL, KIF11, FAR2, PER2, CYP26B1, PDE5A, SLC7A11, MKI67, HECW2, PLK1, GCLC, ARHGAP20, NR1D1, CCNB1, CHAF1A, CMKLR2, CACNB4, BAIAP2, ENOX1, TLR3, IL33, ID1, PXK, PLPPR4, CRYBG1, RBL1, FADS2, TCF19, TOP2A, CRY2, SERAC1, TUBB4B, SPAG5, TMEM204, SLC6A15, AURKA, FGF2, SMIM34, FOXC1, GPER1, INHBE, KIF20A, CH25H, MTHFD2, AKNA, CAMKK1, F3, PSPH, PRC1, KIFC1, TRIB3, RAB3IL1, ARAP3, PTER, FSCN1, CDC6, CCDC136, H2AX, CDK1, NEGR1, PER3, TEF, ACAN, BHLHE40, USP36, CDC20, APBB2, TIMELESS, ARSJ, CMKLR1, BMAL1, CRY1, MCM7, NR1D2, OAS1, FOSL1, GATA6, LOXL4, KRT18, KLF11, WDHD1, KLHDC7B, PCBP3, NEK10, NPAS2, ASF1B, UBASH3B, PSIP1, FAM171B, TUBB2A, ALDH1A3, FAM241A, UTS2, CBS, MCM2, CASP9, OSGIN1, ADAMTS15, GPR68, CDC7, TENT5A, TMEM268, ACKR4, EBF2, ANGPTL2, PCK2, RGS4, C1QL4, SEC16B, RNASEH2A, E2F7, SHCBP1, NPR3, TSLP, ASNS, NAMPT, TMEM267, GDF5, THAP2, CARMIL1, SMAD6, KIF2C, SYBU

Column: elife-34114-fig5-data1.xlsx-Sheet1-Name
Genes (173): CBS, MCM5, THAP2, CMKLR1, HIVEP1, NEGR1, TENT5A, ESM1, CARMIL1, CRY1, APBB2, TREX1, AURKA, SLC43A3, ASNS, NUDT6, CYP26B1, KIF2C, CENPE, PIM1, DLGAP5, CMKLR2, USP36, FGF18, KIF11, ID1, TLR3, PXK, TMEM268, PSPH, EXOSC8, ARHGAP20, SLC6A15, SEC16B, SMAD6, CDCA8, WDHD1, NEK10, ASF1B, TIAM1, GFPT2, NR1D1, E2F1, IL20RB, PDE5A, PLK1, TUBB2A, PDGFC, EFNA5, ADAMTS15, UHRF1, RGS4, TMEM267, FSCN1, RMI1, PSIP1, SYBU, MTHFD2, CDC20, FAM171B, GATA6, HECW2, PLD1, FADS2, CRY2, PCBP3, PPL, ALDH1A3, C1QL4, GPER1, CAMKK1, TRIB3, TPX2, EBF2, ARSJ, CDK1, PLAU, CASP9, KIF20A, NAMPT, IFIT1, CDC6, RAB3IL1, KLF11, SPAG5, KIFC1, CARD10, FOSL1, SHCBP1, FAM241A, CHAF1A, EBP, ARAP3, UBASH3B, PER2, SLC38A5, ARSI, ID3, SERAC1, FOXC1, ACAN, CENPF, CDC7, TMEM204, UTS2, TOP2A, CCNB1, TNFAIP6, LOXL4, TSLP, IL33, NR1D2, PRC1, TCF19, KRT18, OSGIN1, AKNA, TUBB4B, RASD1, STAMBPL1, CH25H, MCM7, GCLC, ZFP36, KLHDC7B, CACNB4, BMAL1, FN3K, SLC7A11, ANGPTL2, F3, GPR68, TRIM47, FGF2, ADM2, ARHGAP32, RNASEH2A, FAR2, RBL1, NPAS2, SYNE3, MOCOS, INHBE, TIMELESS, CCN4, GPT2, CD14, PER1, PLPPR4, HSPA1A, BCAR3, PER3, NPR3, MCM2, MKI67, SMOX, GDF5, ASPM, OAS1, TUBA1C, BHLHE41, BAIAP2, TEF, PTER, BHLHE40, PCK2, ENOX1, CCDC136, SERPINE1, ACKR4, E2F7, MAST4, H2AX

Column: elife-34114-fig5-data1.xlsx-Sheet1-Detected_in_muscle_tissue
Genes (94): FGF2, TUBB2A, ZFP36, PXK, MCM2, PIM1, NEGR1, FSCN1, BCAR3, IL33, SYBU, PLAU, FAM171B, OAS1, NAMPT, F3, AURKA, THAP2, MTHFD2, ADAMTS15, PER2, ALDH1A3, SERAC1, PSIP1, SMOX, OSGIN1, GCLC, KLF11, INHBE, CARD10, USP36, ANGPTL2, TUBB4B, NEK10, RBL1, TRIM47, PDGFC, EXOSC8, PPL, CRY2, AKNA, ASNS, MCM5, TENT5A, NPAS2, TMEM268, MAST4, GFPT2, GPER1, TEF, PLD1, SEC16B, IL20RB, IFIT1, FADS2, CMKLR1, TMEM204, RASD1, HECW2, PSPH, RAB3IL1, FAM241A, PTER, APBB2, CCDC136, PDE5A, CRY1, BHLHE41, CASP9, ARHGAP32, RNASEH2A, LOXL4, NR1D2, EBF2, SLC43A3, ENOX1, FN3K, MCM7, PER3, NR1D1, TCF19, HIVEP1, TMEM267, TUBA1C, NUDT6, GPT2, PER1, RMI1, BHLHE40, BMAL1, EBP, ARAP3, CHAF1A, CCNB1

Column: elife-34114-fig5-data1.xlsx-Sheet1-Rhyhmic_in_vivo_and_in_vitro
Genes (33): NAMPT, PLAU, TEF, PER2, TMEM204, CARD10, KLF11, PIM1, ADAMTS15, LOXL4, PLD1, NR1D1, RASD1, NR1D2, NPAS2, ALDH1A3, BMAL1, GFPT2, PER1, PPL, BHLHE40, PER3, ZFP36, ENOX1, CRY2, IL33, BHLHE41, OSGIN1, MAST4, FAM241A, SLC43A3, MTHFD2, TRIM47

Column: elife-34114-fig4-data4.xlsx-Figure_4-source_data_4-ENSEMBL_gene_ID; elife-34114-fig4-data4.xlsx-Figure_4-source_data_4-Name
Caption: qualified as rhythmic in the two analyzed cell cultures, and were clustered into models 1–**4**  Reactome enrichment analysis, using the Panther classification system, for genes that were grouped into model 1.Related to Figure 4—figure supplements 1–3 and Supplementary file 1-table S5
Genes (29): PLK1, CDC7, MCM2, TOP2A, E2F7, CCNB1, CDCA8, PRC1, CDK1, NPAS2, MCM7, AURKA, TUBA1C, PER1, CDC20, CRY2, KIF20A, NR1D1, CDC6, NAMPT, BHLHE41, KIF2C, TPX2, SERPINE1, CENPF, RBL1, BMAL1, CRY1, PER2

Column: elife-34114-fig2-data2.xlsx-Figure_2-source_data_2-ENSEMBL_gene_ID
Caption: were identified within the significantly down- and/or upregulated genes (Supplementary file 1-table S4, and **Figure 2—source data 2**)  GO term enrichment analysis, using the Panther classification system, for transcripts that were down- and/or upregulated upon clock disruption.Related to Supplementary file 1-table S4
Genes (608): LVRN, SLC7A7, TXNDC12, PHLDB1, MYH3, BTG2, MAPKAPK2, DTX2, PCBP4, PSEN1, KAT2A, BTBD3, EDEM2, ACER3, LNX2, PER3, VAMP4, ZNF567, ECH1, FGF16, AIDA, ARNT2, GTF2H1, VMP1, CDC23, TSPAN17, SERTAD2, TPPP3, NUDT21, SLC25A44, LUM, ITIH4, GADL1, EBPL, ATP7B, CTNNA2, ZNF180, NR3C1, NF2, ADIPOR1, DENND6A, PAXBP1, NDUFA7, UBA6, TNFRSF1A, CAMK2A, CNOT6L, LPIN1, C1GALT1, SOX15, POLR2B, PLEKHA3, DLG1, CMIP, KCNA10, RNF125, DPYSL3, NADSYN1, RCSD1, FAH, SLC25A12, ADGRA2, GRIA3, PRG4, MAGED2, TXN2, MYOF, ARSI, DBP, IL21R, CLDN15, RGS5, NPC1, DPAGT1, AREL1, JAK1, RAD17, RYBP, CBX1, TRMT13, PDGFA, EPC2, BLOC1S3, RALGAPA2, RSL1D1, TSC22D3, RAB5B, STK39, NBR1, MIA3, RASSF2, ZNF480, TLE3, NEDD4L, HSPB3, UBE2G1, MSL2, RAPSN, ZNF879, DDB1, LRMDA, RNF14, MYH2, FSCN3, PROX1, RGS17, TNFRSF10B, KCNE5, DSTYK, TSPAN13, GLYR1, PPIP5K2, CALD1, THY1, OXCT1, KCND3, DEDD, PCF11, ATP5MC2, SLC71A2, SRL, SYT1, TBC1D12, STAM, L3MBTL3, RAB15, TECTA, TRUB1, ZNF674, SLC4A4, DYNLL2, EPN2, MKX, RNF11, EXOC3L4, FHL1, LRRFIP2, B3GNT4, WNT2B, TEAD2, ZNF605, DMTF1, PHKA1, YES1, UBA1, TP53BP1, CERKL, CD34, TIMP1, ZNF765, UBE2D1, MKRN1, SLC8A3, SCML2, SALL2, MED14, ZNF813, ZNF37A, SVIL, SOX9, SLC28A3, WEE1, PPP1R3G, FIGN, ZNF182, CLCN5, OTUD1, BCAT1, ZNF468, DTD2, LSM11, SLC22A17, ZNF540, UTS2, SUMO3, ZNF738, MSRB1, STIP1, TNFAIP6, MYL11, TTC19, TFPI, FANCC, PGF, ZNF41, ANGEL2, STAB1, WNT10A, MYBPH, GALNT15, ZNF614, STARD3NL, CDC14A, GNG2, NDP, NUP93, NAPG, HLCS, RBAK, AMOTL2, STAT1, SRPX, FMNL2, GFPT2, MAD2L2, SP7, PSMD11, SLC1A3, AK4, CAMK2G, TBC1D13, RASSF4, ALPK2, PCCB, VAV2, SMAP1, DUSP3, ZNF616, ZNF699, BNIP3L, TTLL11, METAP2, FDPS, ZNF610, MYL3, UPRT, SUGP2, MAP1LC3C, APOE, LGMN, VHL, KCNB1, RIT1, USF3, ECI2, PLD6, NFAT5, MYOG, ADAR, NTF3, EMC1, SGCD, ZNF611, TNFRSF21, DDI2, L3MBTL4, NFE2L3, PLCE1, TLE4, NUP155, CD36, RAB11FIP1, SCN1B, TUBA8, SDHC, ATP2A1, CD164, PGM5, RB1, CLTB, EMILIN1, PDLIM1, ETNK1, GIPC2, XIRP1, AGER, SETD7, MYL2, IGFBP5, CDC16, SUDS3, PKP1, SCN5A, TIAM2, CD163L1, SLC30A6, IL1R1, VCAN, PIP4K2C, URI1, RRP1B, TNS1, ZBED5, TMEM150C, GSPT1, SLC25A3, RABGAP1, S100A13, MFAP3L, ZNF234, MDFIC, TCF4, ADIRF, ATG16L2, CRNKL1, EDNRA, KRT80, SPTBN1, ART3, LCNL1, PLEKHF2, SYNPO, COASY, REEP5, ZNF711, TEAD1, CNPY2, SAE1, POLH, PDE8B, DMBT1, YWHAQ, MYBL1, ZNF630, CACNA1E, SYNJ2BP-COX16, CD46, SLC47A2, UCP2, MED20, SYNJ2, PRKAG3, OLFML2A, ABLIM3, DICER1, POLR3G, DMTN, HOXB4, BBS5, OXSR1, ACOT12, PDPK1, RPL7L1, AHRR, CTDSPL, PAPOLG, MEX3C, MZT1, TBCEL, VCL, ZNF385D, ARL5B, TLN2, RPP30, OTUD3, PDCL3, TOP2B, SHROOM3, ZNF816, TGFB2, TFDP1, TNPO1, METTL16, STEAP1, RNF141, DERA, RAPGEF5, TNNI1, KLHDC8B, MCF2L, RNMT, ERO1A, XIRP2, PKP4, GUF1, PBX2, CRIM1, ZNF583, ADAMTSL3, UGCG, ZNF23, VEGFA, CHML, ZNF160, RGMB, ZNF470, SLC24A2, BMP1, PHTF1, UBE4A, DDX19A, SAMD8, PPM1H, UBE4B, RAB35, MLLT3, PPP2R3A, GNAQ, PROCR, TSPAN7, BAIAP2L1, MTMR14, FPGS, CC2D1B, ITGB2, TNS3, UTP14A, WDR37, PKDREJ, TBC1D16, DEPDC1B, ZNF461, WDR35, ARFGAP2, ZNF25, USP22, RERG, FRY, PSKH1, DIXDC1, PYGL, CASQ2, GALNT7, PAPPA, ZNF320, DDHD2, TBX3, PIGG, CAPN5, KIF1A, DDX24, KDM3A, SMARCB1, PTPN21, GAN, KAT2B, GNG7, GPR37, PHF7, A2M, PPP6C, SF3B3, ARL5A, AACS, MBTD1, MSTN, GNPTAB, ZNF420, DCTN2, ZNF12, ADRA1B, RNF38, RBBP4, TLR4, KIF13A, SEPTIN11, PTPRN, TNPO2, ZNF84, CAV3, CAP2, NOP2, VPS45, POLA2, TPM3, SRPRA, AKT3, GGH, DDX3Y, SLC7A8, CDK6, DCLK2, STYK1, OGFRL1, TBC1D4, CHERP, TSPYL1, NLN, ZNF671, GJD2, TACC2, PALM2AKAP2, ILKAP, PARD6G, STX6, MEN1, BRAF, ZNF559, BAG4, GFOD1, NAPB, MAPK6, ACVR1, EZR, UBE2QL1, VAMP3, NRBP1, KLHL41, SLC26A7, SLC39A14, EIF4EBP2, SMPX, UIMC1, NONO, BRPF3, SLC9A6, TNFRSF25, STK24, LSM14B, ITGB1BP2, SUPT4H1, CAMKK2, TGFB1, HIP1, POLE3, PPP1R11, MYCL, ADRB2, NET1, ERLIN1, PACSIN3, PRKAG2, GADD45G, RAD51C, ZNF140, SDC2, CNN3, B3GAT2, AGBL5, POLR3A, PPP1R2, HDGF, ARX, CCBE1, CLASP1, TSPAN3, RSF1, CDS2, XPO4, BCL2L1, RNF121, SLC6A6, HDAC1, UBA3, BST1, ANK3, PHACTR4, RNF138, HMOX1, LAMC1, ATG16L1, NUAK1, ZNF24, ESCO1, PTGES, NSFL1C, PPP2R2A, CALM1, VAMP8, ISY1, TMEM25, CEP112, TEF, BCAN, GJA1, HDHD2, STRADB, DUSP10, TNNC1, MYL12A, WNK3, IFT74, ILRUN, AZIN2, BDKRB1, PCGF3, ZNF28, ITGB6, TP53INP1, NAP1L4, IL36R, ABTB3, NXF1, RAD21, CDC42EP3, WDR73, MMRN2, NR1D1, SSR1, NMT2, EPG5, SPAG4, IGF2BP2, STK3, SPTLC3, SENP2, TUBGCP4, STMN1, PDP1, CLOCK, EEF1A1, LSM3, VPS36, CDC34, ALS2, GPRC5B, HJV, COPS5, NR1D2, MED12L, MARCKSL1, GALNT12, PENK, GPRC5C, ZNF154, UTY, DSCC1, SIPA1L2

Column: elife-34114-fig2-data2.xlsx-Figure_2-source_data_2-Name
Genes (608): CD163L1, RAD51C, CAP2, ESCO1, USF3, ATP5MC2, ZNF559, TRUB1, UTS2, RAB5B, ZNF234, MYL11, TGFB1, RNF138, GALNT12, B3GAT2, PTPN21, METTL16, TNS3, DTX2, VAMP8, CRNKL1, GFPT2, ECI2, PPP2R2A, MKX, RNF141, VEGFA, PCCB, GLYR1, NRBP1, PCF11, CC2D1B, XPO4, PGF, S100A13, BDKRB1, MBTD1, ZNF611, STAT1, MKRN1, GFOD1, MSTN, ARSI, DMBT1, CD36, ZNF671, SIPA1L2, A2M, FDPS, SLC7A8, ZNF180, TLN2, SLC22A17, STMN1, OGFRL1, TTLL11, GNPTAB, DPYSL3, VMP1, CLDN15, JAK1, CD164, PHTF1, NET1, ALS2, UBE2D1, MYOF, ZNF614, PHLDB1, TXN2, BTG2, LSM11, MAGED2, ZNF605, VPS45, XIRP1, DDI2, MYBL1, POLH, SPTLC3, STRADB, AHRR, ZNF567, ADRB2, ZNF84, CAPN5, STK3, PDE8B, GNAQ, HDHD2, RIT1, CDS2, ZNF28, MED14, PHF7, DCTN2, CHML, MYCL, AACS, NPC1, TP53INP1, WEE1, ZNF738, IL1R1, NAP1L4, SUDS3, RAPSN, TIAM2, NONO, GTF2H1, LAMC1, ADIRF, SLC39A14, TMEM150C, TBCEL, NOP2, CEP112, EPG5, TXNDC12, PTPRN, VCAN, POLA2, SYNJ2, PKP4, PACSIN3, NSFL1C, RNF14, ZNF182, SLC1A3, GPR37, RERG, HOXB4, BAG4, AREL1, RAB35, TIMP1, RAD21, ATP2A1, UCP2, PROCR, RGMB, TNNI1, UBE4B, RNMT, ZNF37A, RAB15, EDEM2, IL36R, SCN1B, WNK3, VCL, CTNNA2, PBX2, HSPB3, ADRA1B, DPAGT1, GUF1, ZNF480, TSPAN13, TECTA, ZNF470, PKP1, UTY, ZNF12, DDX24, MEN1, MYL2, BNIP3L, ZNF699, NUAK1, TUBGCP4, DDHD2, PLCE1, NFE2L3, LNX2, PSEN1, DIXDC1, ARNT2, RSF1, SETD7, RGS5, KIF1A, ATG16L1, PENK, UPRT, VAV2, PRKAG2, EDNRA, FRY, GALNT15, MSRB1, COPS5, CLCN5, UBE2QL1, ECH1, PDPK1, CALM1, CAMKK2, ADAMTSL3, PDCL3, CACNA1E, DCLK2, LRMDA, SRPRA, LRRFIP2, STYK1, OTUD3, ZNF23, TP53BP1, DSTYK, CASQ2, NTF3, ARL5B, SALL2, CDC42EP3, ZNF816, KAT2A, ADIPOR1, KRT80, RASSF2, COASY, ILKAP, MAPK6, MDFIC, FIGN, DICER1, THY1, GADL1, ZNF24, MYL12A, IL21R, PTGES, MED12L, MLLT3, UIMC1, SLC25A12, CLOCK, SLC25A3, ZNF160, ZNF610, ANGEL2, TSPYL1, PSMD11, NLN, SOX15, ITGB2, GGH, TBC1D13, SPTBN1, URI1, ITGB6, CBX1, NAPG, ACOT12, PAPPA, DBP, DMTF1, SGCD, TBX3, FPGS, ZNF154, PPP1R3G, LUM, TNFRSF25, RGS17, POLR3G, GIPC2, YES1, ZNF140, DDX3Y, ANK3, UBA3, SP7, EEF1A1, ZNF711, STAB1, DYNLL2, CCBE1, ABLIM3, NR3C1, WDR35, PRKAG3, DEPDC1B, BRAF, PALM2AKAP2, NEDD4L, TCF4, ZNF41, CDC23, UBE4A, ZNF616, YWHAQ, ZNF583, ACVR1, PER3, CRIM1, AGER, DDX19A, LSM3, GADD45G, PDP1, DLG1, WNT2B, TSPAN17, NDUFA7, KCNA10, ERO1A, TNFAIP6, MMRN2, HIP1, CDC14A, WDR73, UBA6, MYH2, POLE3, NBR1, AK4, ITGB1BP2, OXSR1, GJD2, TBC1D16, EIF4EBP2, SAMD8, TNFRSF21, IFT74, STK24, ABTB3, MARCKSL1, B3GNT4, ZNF320, PPM1H, MYH3, SYT1, BST1, KDM3A, BAIAP2L1, TPM3, TSPAN3, SMARCB1, ARX, ART3, CNOT6L, STIP1, MIA3, TRMT13, NR1D2, ZNF879, ZBED5, RNF11, SLC7A7, SLC71A2, TFDP1, MSL2, SLC26A7, TBC1D4, SUPT4H1, PSKH1, LVRN, KAT2B, SLC28A3, CDC34, CTDSPL, TPPP3, NAPB, BCL2L1, TOP2B, GJA1, UTP14A, ZNF420, SYNJ2BP-COX16, PLD6, LSM14B, RNF125, OLFML2A, APOE, TNNC1, CDK6, SMPX, PROX1, C1GALT1, PCBP4, PKDREJ, CHERP, TNS1, TMEM25, ZNF468, NDP, AKT3, UBA1, RNF121, RASSF4, IGFBP5, PIGG, NUP93, TNFRSF1A, BRPF3, CNN3, TEAD2, SMAP1, PAXBP1, METAP2, MFAP3L, ALPK2, MTMR14, NUP155, SLC25A44, IGF2BP2, RAPGEF5, CAMK2G, ZNF813, PPIP5K2, NUDT21, UBE2G1, VAMP4, SUMO3, SOX9, MAD2L2, TSPAN7, XIRP2, PHKA1, SVIL, TFPI, L3MBTL3, SSR1, PGM5, SLC9A6, TNPO2, RRP1B, ISY1, CAV3, DSCC1, PPP1R2, L3MBTL4, KLHL41, DMTN, CAMK2A, NADSYN1, BCAT1, TACC2, OXCT1, DUSP3, GSPT1, SYNPO, ACER3, TTC19, TNPO1, PPP1R11, NR1D1, ZNF461, TLE3, WDR37, HJV, PHACTR4, TNFRSF10B, TSC22D3, SERTAD2, RNF38, VAMP3, RSL1D1, KCND3, FSCN3, EZR, AGBL5, PDLIM1, SLC24A2, PLEKHA3, LPIN1, SLC8A3, SCML2, SHROOM3, ATP7B, GALNT7, POLR2B, ZNF385D, EPC2, BMP1, MYL3, VHL, RPL7L1, TLR4, GNG2, ADGRA2, DERA, STK39, VPS36, TEAD1, CALD1, NXF1, RB1, CD46, PPP2R3A, BTBD3, NF2, ARFGAP2, BLOC1S3, DDB1, MYOG, ATG16L2, LCNL1, PAPOLG, MCF2L, PCGF3, GRIA3, SF3B3, ITIH4, SLC30A6, STX6, STEAP1, MAPKAPK2, SRL, LGMN, CLASP1, CD34, ADAR, MZT1, SPAG4, PRG4, NMT2, CERKL, EXOC3L4, FAH, RYBP, DEDD, RAB11FIP1, STAM, ILRUN, ARL5A, RBBP4, SLC6A6, FMNL2, RCSD1, ERLIN1, CNPY2, ZNF540, KCNE5, SDHC, GAN, RAD17, NFAT5, KCNB1, EMILIN1, ZNF765, CHN2, ETNK1, ZNF25, POLR3A, AMOTL2, CMIP, SDC2, PPP6C, HDAC1, KLHDC8B, HMOX1, BBS5, STARD3NL, MED20, RALGAPA2, FHL1, SLC4A4, TEF, GPRC5C, PIP4K2C, TBC1D12, HLCS, PYGL, PDGFA, ZNF630, TLE4, AIDA, PARD6G, HDGF, MAP1LC3C, RBAK, TGFB2, CLTB, REEP5, ZNF674, SAE1, USP22, UGCG, DTD2, SRPX, DUSP10, OTUD1, CDC16, GNG7, SENP2, MYBPH, TUBA8, EBPL, KIF13A, RABGAP1, SLC47A2, FGF16, PLEKHF2, EMC1, EPN2, SUGP2, FANCC, AZIN2, BCAN, RPP30, MEX3C, DENND6A, GPRC5B, SCN5A, WNT10A
